Paper: PMC11574125
Source: Rummagene, which extracts columns of genes from supplementary tables. Genes are given as human symbols even where the study used another organism, and not in the table's order.

Column: 41598_2024_80160_MOESM1_ESM.pdf-1-Unnamed_0
Genes (5): BMAL1, SQSTM1, GAPDH, EGLN2, GPX4
